Paper: PMC9122932 (part 20 of 23)
Gene lists read by software from the paper's tables and supplementary files (Rummagene). Names were converted to human gene symbols, whatever the organism studied; row order is not kept.

Column: 41598_2022_12610_MOESM2_ESM.xlsx-Supplementary_Table_S14-Unnamed_35
Caption: of patients in the BKT cohort are shown in Table 1 and Supplementary Table **S1**  Supplementary Tables
Genes (212): NEUROG1, SLC15A2, WDR6, FN1, TM2D3, DAPK2, PRDX1, TAF15, USP36, MMP17, HMOX2, KLRK1, ASPN, GABBR1, C9, FAM117B, MEFV, ADAMTS8, MORC2, NMUR1, HOXB9, SLC12A8, RFC1, POU3F3, RYR3, TADA2A, LST1, PDGFRA, POLR3E, PSMD8, MCF2L2, ROBO4, RSRC2, RMND5A, MAPK13, THAP3, SIX6, MYL4, ZIC3, FGD2, IL10RA, VASP, PSMD10, MYH2, DHX34, SLAMF1, CREBZF, PTPN6, MAP4K1, RNF41, ZNF37A, LONRF3, NDUFS5, MT2A, PPFIBP1, CBY1, TNFRSF4, TFCP2L1, SKIC3, SFXN3, TINAGL1, FCRL2, NEDD8, RPUSD2, ITPR1, P4HB, KLRG1, LILRB1, AGFG1, RGS13, VPREB3, IFT38, SELE, PCDHB3, ACBD4, DLGAP5, SMR3B, CFP, TNIP3, MMP25, MYBPH, GZMM, SOCS3, PCDHA10, TBX21, FIP1L1, PDE4A, IGFBP3, LMTK2, DLEC1, STXBP2, MAP3K13, VIM, PRG2, TRPM6, NDUFS6, COL5A3, SLC13A2, RBL1, PPP1R2, CHMP7, CDK10, AHSP, CPN2, PRDM4, P2RY14, LTB4R2, KLRB1, TERT, LAD1, GABRG3, MYL1, RIC3, HPD, PASK, CD200, IL9, TGM5, KIF22, NCR3, LAIR2, ATXN7L1, PNOC, MIF, DPPA4, POMGNT1, WWP2, CNOT8, PTPRC, HS3ST3B1, SLC2A4, ZNF750, SSB, CD164, MTIF2, CCR9, ESPL1, SH2D1A, SIRPG, ANKRD55, B3GNT3, C7orf25, ATP6V0E1, PDE6H, CCL8, HLA-DPA1, GZMK, SDCBP, GPD1, ELOC, ITGAL, SLC15A3, NFS1, FLNC, MEA1, GMIP, CNIH4, IFIT3, MTHFD2, SLC30A5, KLRF1, C8B, PAX7, HLCS, TIMM44, TMEM70, GYS2, RNASE3, TREM2, DEF8, NDUFB4, GABRA1, ITK, UBA1, SOX18, S100A9, AKR1C4, THAP1, NOVA2, NDEL1, PIMREG, USP47, ENTPD5, IL12RB1, PPM1F, C5orf15, RAP1GAP2, FGF9, PGAM2, ARHGEF15, MYOG, NOD2, SCAMP1, VAMP8, P2RX7, MS4A6A, TEX12, PADI4, GH2, PYY, IL4R, ST14, P2RY10, SLC30A4, EIF2B5, HOXD3, PRDX6, ZNF134, SLC5A7, CD38, DSP, TNPO1

Column: 41598_2022_12610_MOESM2_ESM.xlsx-Supplementary_Table_S14-Unnamed_36
Caption: of patients in the BKT cohort are shown in Table 1 and Supplementary Table **S1**  Supplementary Tables
Genes (203): SLC38A10, PTPRCAP, TMEM222, ZDHHC18, TREM2, S1PR2, RASIP1, RRP1, MLXIP, SLC38A7, LAMA3, P2RY2, CRTAM, NEK2, MYL2, PDE3A, UBA5, NCDN, IFT54, CYSLTR2, ARHGAP17, CEP68, MMP12, AGK, GNA13, SELP, SERPINA6, FAM186B, DTL, ROBO4, DAPP1, CD84, NCOR1, ARPC1A, PKIA, MMRN1, WDR74, BEST1, KLRC3, PLA1A, CD96, RRAS2, SKA1, TLR8, JMJD6, KHSRP, SLC49A3, LST1, PIK3R2, PNLIPRP1, SNTB2, TMUB2, SH3GL1, HIPK1, GABRB2, PFN1, IRF4, RALA, TAL1, PRKAR1A, LCK, SLC12A8, CLDN14, HNRNPH3, HLA-DRA, SOX15, GALR2, CFP, SLC5A5, HES2, NOS2, P2RX7, UBE2Q1, ACTR1A, UNC119B, IRF8, OCRL, SCAMP1, MAP4K2, MAK, IFNG, MMP19, RPS3, VTI1B, RRS1, MBOAT7, STUB1, IGFBP5, PDK1, CDC50B, GZMM, FZD2, PDCL, ZFYVE9, PTPRA, RGS1, MNDA, TBK1, FN1, HOXD11, TLE5, LAG3, MYL6, PHKG1, CRP, SPATS2, RAMP3, PARP11, ALG13, IL10, SCRN1, RAB8A, KLRB1, LILRA5, CEBPA, USP10, HCRTR2, MSL3, ARPC5L, IMPDH1, ATP6V1F, C11orf16, PLD2, CRYZL1, NRAP, GIMAP4, RNASE6, KIF14, HNRNPM, NNAT, IBSP, GNG3, LONRF3, SCRG1, ST8SIA1, MARCO, GRIA4, PTPN7, CD3D, LZTR1, PEX14, ANKRD55, NKG7, KDELR1, IDO1, PRMT5, PCNX2, KCNC1, PDCD1, GNB3, TXN, PTPN12, MRPL17, FAM174C, PNMA8A, FCRL2, LAMB4, TEC, HNRNPF, IL13, CPB2, GSTO1, KLRK1, ZNF154, MVD, ANKRD1, KRT6C, MYBPH, PRDM2, HSPA6, PNP, MLX, TAPBP, ICOS, C8G, BAG2, IP6K1, SEC62, HSP90AB1, UCP2, FMO1, PLP2, PLS3, SNX1, ZNF335, TP63, ARMH3, FBXO21, PLXDC1, CCL17, OBSCN, XPC, PDE6A, CBY1, RRP15, LAMP1, PDGFRB, ADAM21, SLC4A1, PAPPA2, PTH1R, GABRA1, CUX2

Column: 41598_2022_12610_MOESM2_ESM.xlsx-Supplementary_Table_S14-Unnamed_37
Caption: of patients in the BKT cohort are shown in Table 1 and Supplementary Table **S1**  Supplementary Tables
Genes (194): CD163, TOX4, RRS1, KIF5C, UBE2O, MEFV, PLA2G2D, SIX5, STAP1, LAMB3, HMGN4, TUFT1, RECQL5, ZRSR2, VAV2, FST, MRTFB, MARCO, RUBCNL, PDCL, NDUFA8, TMEM40, ITGB1BP1, KLRD1, ADI1, MAB21L2, PVRIG, RIC3, PTEN, RASIP1, AURKA, GATA6, P2RY14, POLR2J, LTK, CDKN2AIP, HNRNPU, CYB5A, GPATCH8, PTPRCAP, MED7, CLEC3B, KLRC3, FOXO4, TOP2B, C9, LCK, SUPV3L1, RPN2, PEX19, SMC6, UBXN2B, TUT4, IGFBP6, ZNF202, PARP11, GRM2, LEPROTL1, ST14, ISLR, NEUROD2, SKIC3, EBF2, FAM168B, RPS24, MAPK13, PCNT, CORO7, GALNT8, CD3E, FANCI, YIF1A, CGRRF1, PCNA, PDGFA, P4HB, CDH19, PCMT1, PLXDC1, NT5DC3, FAM193B, IL12RB1, HIPK1, LYPLA1, NPAS1, PLXNB3, ZC3HAV1, AKR1C4, TNFRSF4, KLF9, RRP8, ICOS, IGFBP2, FSHR, PGM1, SNX2, SCN9A, DIPK2B, RNF41, PNOC, SEMA6B, RABGGTA, UTP20, MSC, KCNMB1, TRAF3, IDUA, WDR59, GABRG2, FZD2, CLDN14, ISG20, GGA2, LY86, SLC49A3, STIL, ZNF548, USP7, NDUFC2, STAM2, PUM1, GPR3, SLC30A4, HLA-DRB1, NFATC4, VPS53, ADM2, SNX3, MFN1, CD93, G0S2, TXK, ARTN, DIDO1, MRTFA, CPN2, COQ10B, GOLGB1, TREM2, IFNG, TRMT61A, MS4A6A, STXBP6, LILRA4, FBXL20, PLN, MAP9, MYO7A, AKR7A2, IL10RA, ONECUT1, LAG3, PADI4, VSIG4, MYL3, CDO1, ALDH1B1, PPP1R3A, UROD, ITGAL, PGGT1B, PRF1, WASHC5, TPSAB1, POLR2A, PLCH2, CXCR2, PDE6H, MAPK8, IQSEC2, PTPRC, TMEM185B, NOTCH4, LST1, SMARCD1, PTGER3, GABRB2, PTGIR, PLP2, TMEM115, UBA5, CCL19, OTUD7B, RANGAP1, RPS6KC1, POU4F2, LGALS1, MRPS2, WRAP53, ASAP3, SELPLG, STX4, IL2RA, HDAC6

Column: 41598_2022_12610_MOESM2_ESM.xlsx-Supplementary_Table_S14-Unnamed_38
Caption: of patients in the BKT cohort are shown in Table 1 and Supplementary Table **S1**  Supplementary Tables
Genes (197): XPOT, SHISA6, TTLL5, PRKCB, LAMA4, WNT5B, TP63, SNPH, NPM1, PLXDC1, CYP2A6, MRPL17, NNAT, LY86, HIPK1, RNASE2, CUL7, STX4, P2RX7, NFE2L2, DCTN6, CD84, ADM2, NSMAF, GCC1, CIAO1, SLAMF8, OSBPL7, BMS1, LPL, PRELP, GUCA2B, SPN, CABIN1, CIRSR, PPP1CB, ZNF197, CBLL1, TATDN2, CLCA2, LTBR, RASSF4, NUP214, FBXW11, PIK3CG, ITGB8, RRM1, BAHCC1, MRTFA, SRP9, SIPA1L3, RASGRP2, SCRN1, CA5B, MCM9, TXNL4A, PSMD10, RASGRP3, PTPRCAP, PURG, CA14, SH2D1A, IL16, STXBP6, MAPK13, PRF1, HRH4, NCF2, SLC30A4, TECPR2, MPL, OCRL, RETN, PKLR, SUV39H1, PTGIR, SMARCC2, DPEP2, PPP3R1, MRTO4, IFNG, TRH, SMARCE1, VTI1B, PPP1R3C, PYGM, MYOD1, TCL1A, SLC1A2, GPR171, CCR9, TEC, GAD1, NDUFB4, TOP2A, FNBP4, DNAJC2, WDR11, NDST2, IRF3, S100A11, QDPR, IL10RA, LEF1, GABRA4, GATA6, LYVE1, IPO5, COPS7A, LAG3, GLI2, PTPN7, NCR1, IFNB1, CCL23, MMRN2, MCM10, KLRF1, SERPINA6, LRRC15, SLC7A6, PTPRZ1, LDHAL6B, FGD6, LAT, PF4V1, ZBP1, PPIB, KDELR1, SMAD2, HS3ST2, PDE6C, DNAJB1, S1PR2, IL2RA, IL12B, PFN2, SMC6, SMC4, PGAM2, PNMA8A, TNIP3, SLC17A6, HLA-F, PLD2, GABRB3, WNT7B, LAMC2, CLEC7A, AKR1C4, CDC50B, ARHGAP33, PVRIG, FOXE3, BAG3, YAP1, FYCO1, ITGB7, HAMP, DOK5, SMAP1, MGAM, POLR2F, RENBP, DYNLL1, ZNF208, COLQ, CPB2, PRMT1, GMEB2, PNP, PPP2R1A, ATG9A, CD3G, IGFBP4, CRP, CORO2A, GPR137, KLRC4, IL2RB, GP9, DUSP14, ANGPTL4, IL7, GRB2, MAPK12, TUB, FBXO24, FBXL8, NCK2, NR4A3, UBQLN2, NPPA, CUBN, STK25, MYO1F, OR7A5

Column: 41598_2022_12610_MOESM2_ESM.xlsx-Supplementary_Table_S14-Unnamed_39
Caption: of patients in the BKT cohort are shown in Table 1 and Supplementary Table **S1**  Supplementary Tables
Genes (184): ZBP1, SLC6A12, DLEC1, ICOS, PYY, GAD2, NCOR2, MS4A3, MUL1, IKZF1, SERPINB10, PPIB, CENPN, PKD2L2, PTPN12, CASS4, PHKG1, PIAS3, S100A12, IQGAP1, MYOT, ALG8, GJC2, NPY, LAIR2, LONRF3, SNRPF, CYSLTR2, SMG7, KIF2A, FCRL2, GNAO1, ABCC2, GPR65, AP3D1, PARK7, GRIK4, NOP53, NUDCD3, MAN2C1, PDE3A, SLC15A3, SIX5, CSTF2T, PXDN, RAB1A, PPP2R2A, DIPK2B, SLAMF1, FOXI1, SSB, GBP2, TPSAB1, SELE, YIPF6, ARHGEF11, LTB, P4HB, LOX, LSR, POP5, NOP16, FBXO41, H2AX, CD40, ABI2, EDF1, BCAP31, CDO1, RASL12, AMOTL2, PDCD1LG2, ACAP1, CDC14A, TUBG1, USP15, PLCG1, TFEC, KLRK1, SH3GL2, PLEK, SELPLG, PSME1, S100A11, MMP25, PHKB, CYB5A, KLRD1, MYOG, MMP9, MARCO, IL18RAP, MTCH1, SH2B1, EXOC1, COL14A1, DPEP2, ASTE1, LYL1, TACC3, AGPS, NFE2, MAPK3, SELP, GRIN1, NDUFS4, BTG2, KIAA1614, CCL1, IGF1, MTR, IL4, ITGAL, KRT19, UBB, REN, SMAD5, SUMO3, GABRQ, CCR10, ERLIN1, AP1M2, PTGIS, SPTLC1, ASAP3, IMPDH1, LPAR3, TRPM6, TCL1A, IL2RB, FYB1, LCK, NCF2, MT3, HSPB7, AAK1, CYP2A7, PPP1CC, SEMA6C, IRF8, ARTN, PRG2, PVRIG, TCP1, PRDX1, KHDRBS2, EIF3E, RSAD2, VPS33A, ITPKB, IFI16, FAM124B, TRAF3IP3, ZBTB1, GFI1B, PTGIR, RAPSN, IGFBP5, AKAP8L, MCF2L2, CUL1, PLCH2, CPN2, LMAN2, IL2RA, HTR1B, RGS13, CD14, LTB4R2, TSTD2, TREML2, COPS7B, MYCT1, LY86, NGDN, GABRG2, PNMT, ATP6V0E1, RNGTT, NPPC, GCC1, RGS1, LIME1, PTPRA

Column: 41598_2022_12610_MOESM2_ESM.xlsx-Supplementary_Table_S14-Unnamed_40
Caption: of patients in the BKT cohort are shown in Table 1 and Supplementary Table **S1**  Supplementary Tables
Genes (185): PNMA3, SLC1A2, AP3B1, POLE2, LRTM1, MNDA, POU2F2, TMEM255A, PABPC4, CYP2A6, PDE4A, NDUFA5, RER1, PNOC, HDC, CAMKK2, SH3GL3, EXOC7, PPFIA4, PRKAR1A, RELA, STX4, ANKRD11, C19orf53, SGCD, CPB2, PIK3C2A, PNN, ASH2L, GRIN2A, RB1, MARK3, TRADD, KCNJ13, RAB3IL1, GIMAP6, ITGB1BP1, CDC50B, ITGB3, MARCO, RXRB, NOS2, SNAPC4, RGS13, TCL1B, CD5, KTN1, CEPT1, FAF2, BCAP31, MYOZ2, CORIN, NRAP, DPEP3, KLRF1, SMC6, SLC35F2, KCNMB1, PRKG1, MMRN2, UMPS, SPIB, S1PR4, FLRT3, MIF, IL4, ST7, KDM3A, LCK, SGSM2, RUBCNL, GRB14, REM1, NLRP3, GGNBP2, NDUFS5, ARHGEF15, TEC, CLEC1A, GEM, PPP2R5D, IFI27, MORC2, PODNL1, MAP4K1, SERGEF, CENPO, STXBP3, SELPLG, RAPGEF6, FGF17, IL10RA, DNPEP, NETO2, ZFPL1, MYCT1, SEMA6B, CCL7, IL3RA, IRF4, TAF6L, MKS1, MBD4, NUBP2, NAALADL1, CYP2C8, TSPAN13, FBXO40, USP48, GAD1, STRN4, NCF4, PPP1R3A, GK2, IPCEF1, SPIN1, CDO1, ATP6V0D1, AHDC1, ISLR, LHCGR, LTB, DENND1A, ARPP21, NGFR, PHF3, HDLBP, MAPK3, NR2C1, BTNL8, TRAT1, SH3GL1, AP3D1, PTPN11, RPL3L, IL5, RALA, TNRC6B, CTSO, AKR1C4, DOK5, PITX3, SIGLEC1, ITK, SPN, NPTX1, LY86, MAP3K6, NOP56, ACTR3, MAP3K1, MRFAP1L1, PEX19, RRH, PLEKHG3, PLA1A, KIF11, PRPSAP1, CLCA2, DDX31, RGS9, HTR5A, DOC2B, LOXL1, GNG3, MEN1, FSTL5, NCR3, CDS2, KLRB1, SYN3, SASH3, IL2RB, FGFBP1, RAB25, PTN, ARHGEF11, SLC10A3, AGPAT4, FKBPL, NEK4, MAN2C1, TM2D3, ANKRD34C, NCDN

Column: 41598_2022_12610_MOESM2_ESM.xlsx-Supplementary_Table_S14-Unnamed_41
Caption: of patients in the BKT cohort are shown in Table 1 and Supplementary Table **S1**  Supplementary Tables
Genes (174): PPWD1, ELOC, GNG11, CCL7, QDPR, KLHL3, HUWE1, FXYD7, HS3ST2, NDFIP1, SGCA, KIT, USP19, CPS1, KRI1, MKLN1, PRM1, PPP6C, MRPL12, NDEL1, PPM1E, BAIAP2, PTPRN, HPSE2, SOX11, MAP3K10, LTA, SH2D1A, KDELR1, SACM1L, CDCA3, PLS3, PRG2, PCNT, MKRN2, NUDT9, PYGM, UBASH3A, IL12RB1, UNC119B, HOXA3, CLEC3B, CYP2A7, IL16, CCR9, MMRN1, NPPA, SH2D3A, JAK3, TREM2, NT5DC2, MARK3, LY9, ITGAL, P2RY10, PPM1A, BMP10, RALA, TRH, GRM4, MBL2, PFDN5, CDK13, TFCP2L1, BAIAP3, PTTG2, LILRA1, GNL2, S100A14, FRS2, MORC2, MT2A, IFNA1, LTB, NOP53, GPM6A, S1PR4, PTGIR, PABPC4, ACAP1, CCL8, SNTB2, FCSK, ATP6AP2, MYCT1, SMARCD1, NEFM, PCDH12, NKG7, AXIN1, ZBTB16, TEC, EMILIN1, SIVA1, SETD2, CD53, TBX21, ADM2, CD163, GIMAP6, ASH2L, PTGDR, SLC18A2, NAA16, LST1, KIF22, COL5A3, LTBR, KCNMB1, HSF4, GNAT2, SERPINB2, P2RY13, PLA2G7, REPS2, TMSB10, NOD2, CYP2A6, CYP2C9, KLRK1, MMP25, PLVAP, LEPROTL1, PLXNB3, ABCB9, TSHB, LUM, MTDH, VPREB1, KANK3, MEP1A, KCNJ15, KCNAB3, USP36, FGF9, EID1, DPP8, RENBP, H4C3, NTRK3, RNASET2, CPB2, DNAJC4, STAG3, IL5, GAD2, KLRD1, TERT, MYO3A, S1PR2, CLP1, GABRQ, IFI35, RRS1, LGALS1, PAK1IP1, IL18RAP, SLAMF1, IRF4, PSMB7, RGS11, PLCH2, ZNF428, PPIH, MXD1, SPRING1, SPAG16, PURA, LILRB1, AKR1C4, EPS8L1, KRT10, ATP6V1F, SLC6A12

Column: 41598_2022_12610_MOESM2_ESM.xlsx-Supplementary_Table_S14-Unnamed_42
Caption: of patients in the BKT cohort are shown in Table 1 and Supplementary Table **S1**  Supplementary Tables
Genes (174): WWP2, IL21R, POLR1G, VSX1, PSMD1, CDKN2AIP, TUBB1, PIKFYVE, KALRN, L1CAM, ITK, UBE2D1, RAD54L, GLMN, SDS, CD6, MAP1A, PGF, LSM14A, USP10, TF, NFATC4, PILRA, ZDHHC18, EHMT2, LILRB1, ANAPC13, PCDH8, RARRES1, CD93, IMP4, SLC9A6, RGS1, DDX50, FERMT1, SIRPG, RECQL5, DEK, MAP3K3, GNRHR, ZBTB22, MBOAT7, RAB1A, AGPAT4, RNF121, SNRNP70, DNAJC7, IL12RB1, SLC15A3, KIF22, PLVAP, TRAT1, PPP2R2A, SPIN1, CD163, ZFP37, RAPSN, RAD51, CLIP1, MAP3K13, ESYT1, LYL1, C1orf116, GRM7, PPM1A, BAIAP3, CYP2C8, GPM6B, SGCG, ARPC4, FEV, P2RY13, TARBP2, TOR1AIP1, IDUA, GNAO1, RRS1, LSM6, CORO7, AFG3L2, ACAP1, LY86, PRKACA, CCL1, SNF8, CROCC, MICAL3, MYO1F, FBXL8, CPS1, ABCC2, ADAT1, LTB, AKAP13, NCF2, RARS1, TBX21, CFH, FGF18, MSH3, NEFH, SMARCE1, KCNAB3, LEP, HOXA4, KANK3, LTC4S, CCL8, CCL18, LAIR1, NME8, WDR4, GSTO1, SIT1, PTPRS, CCL22, FGFBP1, UBA5, FBRS, LRRC15, SOS1, SVEP1, CCDC25, PGAM2, GFI1B, GIMAP6, USP33, TNFRSF12A, CYP2B6, GDF5, PGK1, NPAS1, AMZ2, NUMB, ATP6V0D1, IGLL1, RAD23B, SIK1, PTGER3, PSMC5, CRTAC1, NKG7, CD101, RBM5, TMEM135, RALB, TNK1, SNPH, HES2, PTCH2, MTCH1, ARPP21, MYO3A, LAD1, LAG3, MAGEA11, EMCN, GDAP1, PRKG2, MMP11, DISP3, RAD21, CYP2J2, IL13, IL2RA, TRH, AP1M2, EMILIN1, SP110, ODC1, TOP2B, SIGLEC1, IGF1, PTGIR

Column: 41598_2022_12610_MOESM2_ESM.xlsx-Supplementary_Table_S14-Unnamed_43
Caption: of patients in the BKT cohort are shown in Table 1 and Supplementary Table **S1**  Supplementary Tables
Genes (167): LARP7, SERPINB5, LIN7C, EIF4E2, NTN3, PADI4, ACBD4, FSD1, MAN2C1, CYP3A5, GALNT8, PIK3R2, NCAPG, CLEC3B, JOSD1, ZCCHC4, NKG7, MBL2, NDUFB1, IFIT2, INPP4A, TNFSF9, UBASH3A, SP140, HOXB2, UBE2G2, BTN2A1, MYOF, CYP2C9, LILRB4, TCF7, CBY1, IL13, CD69, NME6, SIRPG, RAB3A, RAD23B, KLRG1, NFE2, LTK, RAB25, LEPROTL1, PLXNA2, S1PR4, SFXN3, ICOS, IL5RA, RFC4, CER1, MAP4K1, WDR46, NAALADL1, UBXN2B, RARRES2, THAP1, ZBTB22, COX5A, SDK2, KDELR2, RASSF4, ATP6AP2, TBX1, NELL1, DIPK2B, PCDHA5, KANK3, LAMB4, TRH, VTI1B, PSMD10, TSR1, LILRB2, ESYT1, MSH3, HNRNPA0, NBR1, BCAP31, LAIR2, ADAM20, CILP, ABCD4, LTBR, LST1, RAB5C, TTF2, CORO7, MDK, PSMA4, PBXIP1, EXOC7, MED31, HMGXB3, IL2RB, QPCT, HOXA6, KTN1, RNF2, JMJD1C, GUCA1B, CRYM, CD164, SH2D3A, EIPR1, CPB2, SYPL1, COPZ1, MPZL2, GPX5, PICK1, LCK, KLRB1, LAMA5, RPL3L, PLEK, TMEM40, CCL19, LRRC36, SUMO3, RGS13, CLDN6, TOR1AIP1, GRIA2, ARHGAP15, SRC, LYVE1, IL12B, PSMB7, ANKRD55, GPHRB, RBM3, MMP28, GFRA3, PPY, MBP, GPR171, SELE, PLEKHF1, ZNF14, NPLOC4, SLC2A4, ATF6, GNG3, MAP3K11, MS4A1, POLR3E, P4HB, LY86, RCN2, TRAT1, SOX18, CCL7, SDHD, ZNF358, SPTAN1, CYP2C8, CEP350, POLDIP3, MAPK6, SDS, SLC2A6, PGM1, S1PR2, SIX6, KCNN3, CCNB2, SPAG4

Column: 41598_2022_12610_MOESM2_ESM.xlsx-Supplementary_Table_S14-Unnamed_44
Caption: of patients in the BKT cohort are shown in Table 1 and Supplementary Table **S1**  Supplementary Tables
Genes (166): GPATCH8, ARFGEF2, ITGB7, TTF1, NDUFB2, GNG4, SOCS1, KCNJ9, NUP214, RALA, DHRS3, LEF1, PSMD1, FXYD7, RNASE2, NCOR2, RNF6, CCL22, CLIP1, PDE6A, SS18L2, OTUD7B, CCL8, PKP1, GJD2, PTGER2, NEFL, GPHRB, SAMSN1, MEST, UBA3, SDHB, CFI, LCP2, PDCD1, ICOS, PNMA3, MAP4K5, PRF1, MINPP1, CYP2C8, UBB, UBE2Q1, EID1, INPP4A, ONECUT1, CRLF3, HOXA7, TSPAN32, KLRD1, MYOT, GRID2, TUBA1A, USP6, SNAPC4, SLCO5A1, AP1M2, ATF7IP, VSIG4, ACSS3, ZNF471, DDC, TNNT3, HMGXB3, SUMO3, SH2D1A, P2RY13, CBLL1, GGA2, SLN, LMOD1, RSAD2, FSD1, CD84, GRIN2B, ZBED2, TEK, GPR171, POU2F2, STRAP, ARHGAP33, RHOU, PRKRA, ST6GALNAC4, FGD6, RPN2, MUSK, MED16, BAIAP2, HAUS5, IL13, ITGAL, STAT2, SLTM, BTBD7, MAP2K1, KRT10, NIPSNAP3B, ARHGEF11, WDR74, LDHB, UBE2C, LY86, MMP25, BAIAP3, SLC7A10, MNDA, CYP2J2, RAG2, LILRB4, GNLY, PLEKHG3, SEC24C, IFIT1, FST, TCL1B, CTR9, PLS3, IKZF3, MTO1, RENBP, SMAD5, MARK3, LMTK2, PHKG1, ROBO4, ZNF35, SSR2, MS4A1, PRKCG, ADAM15, RGS4, CD7, C1orf116, TIMCC, CALCOCO2, SIX5, CYP2C9, RAB8A, INVS, MCM9, BCL2L11, LHX1, NPLOC4, POU3F1, N4BP3, RAD17, DLEC1, CYP2E1, MMP26, NKRF, PRKG2, TAL1, TADA2A, MITF, SMC5, CPN2, RASL12, CIAO1, PRPH2, NCR3, WDR12, RHAG, PCDHA5, NXF1, IGSF6

Column: 41598_2022_12610_MOESM2_ESM.xlsx-Supplementary_Table_S14-Unnamed_45
Caption: of patients in the BKT cohort are shown in Table 1 and Supplementary Table **S1**  Supplementary Tables
Genes (163): MNDA, DHX32, NDUFS6, CCL2, IPCEF1, SGCA, MAN2C1, TIE1, MEA1, ITGAL, RRP12, PRDX3, TRPC4AP, ZNF771, RCN2, NOP53, TNFRSF13B, CXCL9, WDR43, GRM6, SIGLEC1, NPRL2, SNX17, TLR7, RPL5, SH2D1A, RENBP, TRPM6, KLRG1, STAB1, ITK, LONP1, TAF10, DEFB1, CCL24, SPATA7, UMPS, UBA2, IKZF1, MARCO, HCN3, LIM2, MAP3K7, PPP1R13L, TGM5, ST8SIA1, MAP3K3, EMILIN1, COL14A1, ZNF32, NPPC, CTDSP2, PSMD2, ATXN3L, TNFRSF10B, RGS13, IMPG1, COPS7A, ZNF207, CTNNBL1, TRPM1, XPOT, RASIP1, PLCG1, INVS, PODNL1, FBXL8, KCNJ13, RHD, FXYD3, TMEM147, P2RY14, UBE2O, LIME1, PTGIR, CD180, IFIT3, SNX2, KIF18A, TMEM59L, CYP3A4, MARF1, CNOT1, RYK, LIF, RANGAP1, CD79A, RGS1, TCL1B, RPAP2, WDFY3, AKAP6, ATF7IP2, RRM1, RHOG, ACAP1, GRIK1, ZNF750, HP, LTB4R2, POU3F2, POLR2F, CYP3A5, SNTB2, IFT38, MPHOSPH6, CRTAM, SPTB, HSPH1, CCL18, G6PC3, HS3ST3A1, YLPM1, RNASE6, USP39, MGA, CYP2J2, ITGB7, PRR5L, PLCH2, LILRB2, DLGAP5, TRAF1, PDE6H, SPEG, MIF, RNASE2, GOLGA7B, DEPDC5, HS3ST2, HRH4, MNT, NMBR, MPZL2, IGFBP2, LY86, GPM6A, KIF4A, CPS1, CYP2C9, LUZP4, CDKN2AIP, TUSC2, PPP1R3A, SPC25, MFAP4, IL21R, RAPGEF6, MYBPH, SRC, ST8SIA4, FKBP15, PRF1, CCN4, CCR2, PTPRA, TRAT1, HOXA10, RAB11FIP1, MASP1, PTPRCAP, NKG7, TBX1

Column: 41598_2022_12610_MOESM2_ESM.xlsx-Supplementary_Table_S14-Unnamed_46
Caption: of patients in the BKT cohort are shown in Table 1 and Supplementary Table **S1**  Supplementary Tables
Genes (158): SGCG, RNASE2, SSX3, STX4, PARP11, NYX, LSM1, SLC6A7, CPNE6, CLIP1, TCL1B, GPC2, NPTX1, MEN1, LTA, LILRA2, CLEC1A, IKZF1, DOK2, MAP3K11, FST, DIO1, RGS13, RXRB, VTI1B, CD79B, COL5A3, DDC, ELOC, DEPDC5, TGOLN2, TEK, NCAPH, CLDN5, CDK5RAP1, WASHC4, VSIG4, TRAT1, CIZ1, GRM1, PF4V1, RPL4, CXCL12, STAP1, ARPP21, TBCC, RBM15, REC8, CXCR6, RAB25, ARHGEF11, POU3F3, MGP, PYGM, PADI4, HSPB7, SCG3, ATXN2, HEATR4, LTB, GJB4, PDX1, MLN, LRRC59, SLC1A2, RAB5A, MAP3K6, TARBP2, SAMSN1, S100A12, MED13L, PMCH, RRAS2, HTN3, ARFRP1, PTGIR, PTGDR, RNF2, KBTBD4, IQSEC2, FAM193B, PDCD6IP, TMEM156, DCTN4, PMS1, TNFRSF4, RPA3, IGFBP3, CYP3A5, CCL19, TAL1, ALS2CL, PSMB1, ADI1, NKG7, RASA3, HNRNPA3, CYP2E1, MYO1F, AIPL1, MS4A6A, JAK3, TCF7, ZNF35, MXD3, SLC15A3, MTF1, PKP3, HOXA11, ERP29, NPIPB15, RPL8, SMAD6, ITGB7, STAG3, HAMP, TLR8, CYP2C19, IL26, PPL, SNAPC2, SPINT2, OSM, KLRK1, MYF5, OR7A5, SEC16A, RPRD2, GATC, KRT12, PSMD10, MMP8, IER3, ARHGEF15, TNNC2, SMAD2, HCRTR2, KLRG1, ZBTB11, P2RX5, MYL2, FASTK, CRTAM, PDHX, MELK, LUZP1, BCCIP, RBM25, WDR82, NDFIP1, VPREB1, KLF1, ZFPL1, TRIM45, GRIA2, RNASE3, LAG3, IRF4

Column: 41598_2022_12610_MOESM2_ESM.xlsx-Supplementary_Table_S14-Unnamed_47
Caption: of patients in the BKT cohort are shown in Table 1 and Supplementary Table **S1**  Supplementary Tables
Genes (158): BZW2, TSPAN32, GUF1, TNFAIP6, S100A12, ZBTB16, MAGOH, CHMP2A, RALA, P2RY14, SLC15A3, PTPRCAP, TXN, CYP2C8, MYL7, SGCD, IRF7, SCAMP2, TIE1, HPS5, PSRC1, MED16, IGFBP5, TBC1D5, LSM6, RASA2, TNFRSF4, PHKB, DPYS, SIT1, CIRSR, GINS1, PGLYRP1, PABPC3, DPY19L4, NFATC4, POLG, ARL4C, PTGIR, TEC, MLLT1, RNF41, FBXL8, FXYD7, ZNF629, CAMKK2, MKI67, CABP1, CD160, LILRB5, MITF, HOXB6, HHIPL2, HLA-DPB1, TCF20, RAB11FIP2, SMC6, DEFB1, GRIA3, RPS6KA4, PRF1, ZNF134, CYP20A1, GPR153, ZNF780B, MYOD1, PKIA, RPA1, ARID1A, MNDA, NCF2, VPREB3, ELOC, MXD3, RPS3, LY9, S100A14, PPP1R13L, MRPL3, FOXP3, LAIR2, RASGRP2, TPM3, SMPD3, SLC2A4, KIF2A, HSPB7, RELA, XPO1, PSTPIP1, DNAJB14, CFP, NTRK1, RRH, PSMB4, PVRIG, SLC2A6, ITIH3, TRAT1, PMPCA, AMZ2, HSPH1, SFRP4, TAF12, OMG, MX1, CCL24, KLRB1, NFE2L2, TNFRSF17, CIAPIN1, ARHGAP15, EFR3A, LAG3, KRT19, KCMF1, RPL5, TNNI1, SSR1, UBASH3A, SLC6A12, PRSS8, DIO1, CLEC5A, DYNLRB1, HS3ST2, SLC18A2, HTR1D, KRT6C, GRM7, MAP3K10, ACAP2, GTPBP4, DAO, TBX1, KLK8, LILRB4, RAD23A, B3GALT2, TYROBP, CD93, TSLIG3A, RPN2, MRPL17, CD80, MSL3, CCL7, PCDH12, SIRPG, CEPT1, RRM1, CYP3A4, TRIM48, MLC1, MYLK, STAP1, P2RX5, TSLIG2

Column: 41598_2022_12610_MOESM2_ESM.xlsx-Supplementary_Table_S14-Unnamed_48
Caption: of patients in the BKT cohort are shown in Table 1 and Supplementary Table **S1**  Supplementary Tables
Genes (155): TEK, PNMA3, PCDHGA11, CD164, DDC, TRIM32, LILRB1, CD244, TJP1, DPEP3, RCAN3, IGFBP6, SP140, RAPSN, NFKB1, PCNT, SLC14A1, MNT, KIF22, UFSP2, CBLC, PLP2, TTLL5, EMILIN1, ZNF593, FXYD7, SGCG, SLC11A1, MMP7, HTR1E, CERT1, PDLIM1, RPL15, WBP11, BCL2L11, DIPK2B, SELP, BAG3, OLFML2A, PLEKHG3, DPYS, MSH3, HSD3B2, NAP1L3, TLR2, ZC3HAV1, LLGL1, USP36, CCL25, SHOX2, LRRC15, DLK2, PTPRG, STARD7, ITIH4, MAPK8, IFT27, RPS6, OCRL, BCKDK, SLN, UBASH3A, EHHADH, UGT2B17, MX2, P2RY4, NXPH3, PPP2R5C, CYP2C9, GIMAP6, ID2, SAMSN1, TTF2, PNOC, PSMB5, SLC6A12, ADAMDEC1, KHDRBS2, BSN, TFRC, EMCN, PADI4, NECAP2, RNF4, PROCR, PVRIG, EPN1, SCAMP2, DIO1, POLR1G, SLCO5A1, IKZF1, PTHLH, TNPO3, TRA2A, LCP2, OSBPL7, ZBTB17, PACS1, DYNLT1, TPSAB1, CCL18, RRM2, FKBP15, CARS2, TROAP, GRID2, SNRNP70, HSD17B3, COQ2, PCDH9, RSL24D1, GRB10, ISG20, LCK, NDUFA10, NUCLEOLIN, SMPDL3B, SDS, TNNT3, PLXDC1, UQCRC2, MAP4K1, HNRNPUL1, GDAP2, CLDN5, NCOR2, CD163, SCN9A, TNIP3, CABIN1, NKG7, CLIP1, CYP3A5, MAPK12, MLX, PARK7, CDK2AP1, GINS4, DEK, HOXB8, TTLL4, CTDSP2, VPREB3, UFD1, PRR5L, PITX3, RANGAP1, HSPB7, TESK1, NFATC4, CD84, PKP3, CD300A, DIDO1

Column: 41598_2022_12610_MOESM2_ESM.xlsx-Supplementary_Table_S14-Unnamed_49
Caption: of patients in the BKT cohort are shown in Table 1 and Supplementary Table **S1**  Supplementary Tables
Genes (153): HAUS3, GALR2, ITGB8, LRRTM4, KCNJ10, PTGDR, ITPR1, AMZ2, PRF1, RCAN3, KLF1, TSTD2, PNPLA6, CYP7A1, SPR, SP140, PSMC5, QPCT, VILL, STAB1, HTN3, ITSN2, ARL6IP4, KLHL9, UBQLN2, CD86, PSG2, EHHADH, GRIK1, NFKBIL1, ELL, CCDC87, SOX18, N4BP3, MYOF, GPR171, HTR6, GDF5, PCP4, S100A10, CD300C, SIGLEC1, VAMP8, ZBP1, PDCD1, FN3KRP, TRPM4, GPR137, ST3GAL6, RPL3L, WDR6, TSLIG2, VWF, TRAF3, PPP1CB, IKZF3, ARPC4, CELSR1, SLC29A3, USP47, SH2D1A, NR4A3, SAC3D1, DPYS, MMRN2, LTB, C5orf15, CLDN5, STIL, PHKG2, TRAF1, SDHB, ELF3, VSIG4, TRAT1, PDE6A, TNXB, DPPA4, RARS1, RNF103, TLR7, LAG3, PTPRZ1, DIO1, RNH1, NDUFS5, GRIN2B, NEK2, TIE1, SLC4A5, SKIC3, FBXL8, NFKBIB, WNT16, CLEC4E, SLC5A2, PLXDC1, CLDN11, TTN, S100A2, ITGA7, LTA, MYLK, CDK5RAP1, MYO5A, TAB1, SELE, TRIM29, CBX3, SLC6A4, OGN, ARFRP1, CYP2E1, MYO1F, ADAMDEC1, CD101, ATXN2L, HAP1, KLK8, LIM2, TRIM10, MAP9, S1PR5, MKRN2, PSRC1, AGPS, ZKSCAN5, NCOA4, SPTB, HSPH1, EIF3A, ARHGEF11, PTPRCAP, UFD1, RPL10L, TDRD7, SPARC, RYR3, GGNBP2, RPS19, ZNF639, ATP6V1H, LILRB4, PPM1A, LTC4S, SOS2, STAG3, FXYD7, NCAPH, HOXB9, SHMT2, C1orf116, MORC2

Column: 41598_2022_12610_MOESM2_ESM.xlsx-Supplementary_Table_S14-Unnamed_50
Caption: of patients in the BKT cohort are shown in Table 1 and Supplementary Table **S1**  Supplementary Tables
Genes (148): CBLC, CD300A, TMED9, STAM, CYTH2, OS9, WDR82, SRP54, TAGLN, TUFM, THAP1, U2AF2, CLIP1, HDHD5, DPYS, SEC22A, CCDC47, NEK4, ZNF205, HDAC3, FRS2, RNF41, S100A12, KBTBD4, TTF2, RNPEPL1, PSMD10, LY86, KCNC1, PRKACA, TAB2, CLDN5, OGFOD2, TLR2, SNTG2, ROBO4, NRAS, CYP3A4, PTX3, TMEM131, CA5B, SMC5, PPY, PLA2G7, SLC66A1, LAIR2, UQCRC2, NONO, CD8B, ROM1, SLAMF1, MMP28, CASS4, CWF19L1, FGL2, CDC123, SLC2A4, SRC, PLCG1, S100A8, EPHX1, PCDHGC3, CBX2, SLCO1C1, LTB, UCP3, LAPTM4A, RCN2, HSF4, TLR8, KLK5, TIMM44, TMEM255A, NCR3, HOXC10, PTGER2, TEX10, NAA16, GRM1, SH2D1A, NKG7, HIPK1, LY9, TNNC2, THAP10, HSP90B1, REPS2, RCL1, PNOC, OCRL, PTPRCAP, PRKG2, MYCT1, SIRPG, INHBC, CNOT1, DNAI2, GGA2, PPP2R5C, BCAP31, MARCO, PFN1, TBX21, PDGFB, ENPEP, MRTO4, SELP, DIO1, EFR3A, SYPL1, MAG, ZZZ3, HEATR4, UBN1, SERPINI1, NUBP1, TREML2, FGFBP1, DNAJC7, ARHGAP15, ITPKB, AFF3, EHHADH, IBSP, CILP, RBPMS, WNT7A, SH3GL1, VSIG4, LMOD1, TRAT1, RYR1, ZCCHC4, RALGPS2, LTA, CUL1, SIM1, VWF, DIPK2B, SLC30A3, SETD4, KCNN1, QRSL1, ATP6AP2, ZNF165, STAB1, FIP1L1, OXTR

Column: 41598_2022_12610_MOESM2_ESM.xlsx-Supplementary_Table_S14-Unnamed_51
Caption: of patients in the BKT cohort are shown in Table 1 and Supplementary Table **S1**  Supplementary Tables
Genes (151): SOD1, DPEP2, CUL7, SEC31B, MRM1, SLC24A1, NCR3, CLEC5A, G0S2, PTGIR, CCDC88A, PRMT3, SH3BP2, PLAAT3, SPAG8, FBXL8, OSM, LCP2, TPM3, ASPN, HSPB7, SMARCD1, ERP29, TACR2, SRBD1, NKG7, LAMA4, LILRA1, CD96, RPE65, DDX4, PTP4A2, KCNJ13, PTGDR, RYR3, CYP3A5, ATP13A1, USF2, TMEM184B, SIRPG, STX4, KCNA5, S100A6, LY9, CREBZF, HOXD9, SLIT1, TNNI1, CLPP, DDX24, PSMC5, TAB1, OMD, COL5A3, EPHX2, H2AZ2, RPL37A, POLE3, TRIM29, S100A9, S100A12, PDGFRB, TADA2A, SNX3, SLC25A31, FAM120A, ZBED2, EHHADH, ALDH1A2, NCDN, TSPAN2, ZNF22, TGM2, GRM7, SNTB2, TBX21, F2, FKBP15, PLVAP, ATP6AP2, RRP1, GLT8D1, LCT, H4C16, HECW1, TIE1, ZAP70, PEX12, KIF5C, NCF4, PAPPA2, RASIP1, TLR8, PDE4A, SDS, RALGPS2, PPM1F, WSB2, TNKS2, SH2D3A, TM9SF1, NUP160, UBA3, POLG, CSRP3, ANKRD55, GPR143, SIPA1L3, IFNAR1, GTPBP4, INTS4, PRKCG, CCN4, PCOLCE, SLC16A1, ELF3, RASGRP2, SSR4, SUZ12, ATF7IP, SIT1, RHOG, PRDM4, NUSAP1, DPYS, MLC1, TMED5, SH2D1A, EDC4, MKI67, STIL, PTPRCAP, XPC, NRBF2, UPK3A, POMC, MMP19, NDST2, PTEN, TRPM6, AAK1, TNFAIP6, IFT46, UFD1, ARHGAP15, PAFAH1B1, PLP2, TRAF3IP3, IMP4, CRLF3, MED7

Column: 41598_2022_12610_MOESM2_ESM.xlsx-Supplementary_Table_S14-Unnamed_52
Caption: of patients in the BKT cohort are shown in Table 1 and Supplementary Table **S1**  Supplementary Tables
Genes (144): PTPRR, CD244, PDE6D, PDGFRA, ULK4, NOL10, OGN, PCDHB11, NPTN, TM9SF1, CFP, RRS1, MBTPS2, REV1, CYP7A1, PVRIG, ZNF282, TNFRSF13B, PMPCB, SMARCE1, LILRB3, GNPAT, MAPK12, DYNC2I1, TREM1, TEP1, TCAP, MEA1, EDA2R, CNOT8, LIM2, NSMAF, SDC1, C1orf174, MYO15A, TRPM1, ZNF222, UBA2, SCRT1, UPF2, MAP3K7, ZNF750, RARA, SIK1, SIRPG, TNNT3, CYP20A1, SCN3A, F5, TNFRSF11A, GNL2, NECAP2, OAS1, TAL1, PPP2R5C, ABCB1, SLN, CD84, SLC11A1, HSBP1, SLAMF8, SPTA1, TGOLN2, EHHADH, DOK3, BIN2, GIT2, MYO1F, SP3, STEAP4, KANK3, AGPS, RRAS2, LHX1, TBX5, UQCR11, SCGN, VWF, AHSP, RSAD2, POLR3E, PARN, MAP3K6, F2, GIMAP4, MARCO, SKAP1, BCL2L13, ANGPTL4, SCARF1, RASGRP2, PRKD2, UBE2E1, GPSM3, WAS, TRIM46, P2RX7, TCF25, NDFIP1, POU3F3, HORMAD1, PTGDR, PTPN4, LIF, PTPN11, THY1, KCNJ10, BRPF1, OLFML2A, UBAC1, IFNW1, PSME1, TCTN3, SPATA7, PJA2, KLK5, PIK3IP1, MGAT4B, HOXD10, TRIM3, SLITRK1, LILRB4, PCDHGA11, RAPGEF6, ISCA1, EPHX1, POLD2, USP36, NHP2, SOCS3, PFN2, SS18, AP1M2, KIT, VNN1, SH3BP2, WASHC4, SAMSN1, UTP6, ZZZ3, EBF2, ELOC, MNAT1, HSPB6

Column: 41598_2022_12610_MOESM2_ESM.xlsx-Supplementary_Table_S14-Unnamed_53
Caption: of patients in the BKT cohort are shown in Table 1 and Supplementary Table **S1**  Supplementary Tables
Genes (135): SORL1, PTGDR, PLP2, MLX, DNAI2, HOXA3, TNFRSF4, PRPF19, STAP1, KIF5A, ESS2, SGCA, LSR, PPIB, PTPRA, ANO2, NOL7, ENPEP, TAL1, ST8SIA1, SLC26A4, SFXN1, ARHGAP15, UFD1, CXCR2, P4HB, TG, KCNAB1, MRTFA, HTR5A, TATDN2, RNASE2, AICDA, PDGFRB, LILRA2, MKI67, PIK3IP1, HRH4, PCID2, ATP2C1, ANKRD55, ZNF324, CXCL12, SYT5, NAA15, MYOM1, ABCC9, TMEM41B, PKD2L1, TTN, LOX, NCR3, TRAF3IP3, TNFRSF13B, HYAL2, SIGLEC7, CLEC3B, SNAPC4, GMEB2, PABPC4, KLHL9, CHI3L1, KLF1, PPID, TIMM10, PCDHGC3, DNASE2B, ATG9A, LPL, F9, PRF1, SASH3, SH2D1A, SLAMF8, PHF7, MSH3, EIF3H, G0S2, SNAPC2, LILRB5, VSIG4, DAO, GJB4, QRSL1, SMNDC1, LTA, PVALB, USP14, CHST5, SELL, MUC6, PEX2, UBASH3A, GIPC1, PLAT, SDS, TLR2, ZNF471, PHKG1, VNN2, EPHX2, S1PR5, L1CAM, PTPRC, F5, BAG3, AGPS, AMOTL2, CNKSR1, PCIF1, SELE, USP15, SPAG9, RNF220, GGA2, OBSCN, RBM39, PKNOX2, SAMSN1, NAGPA, TPM1, SIT1, PAK2, IMP4, ZBTB6, ATP6V0E1, FBXL4, CSDC2, HOXD11, IFT46, SORCS3, STX5, OAS2, SRP9, GTSE1

Column: 41598_2022_12610_MOESM2_ESM.xlsx-Supplementary_Table_S14-Unnamed_54
Caption: of patients in the BKT cohort are shown in Table 1 and Supplementary Table **S1**  Supplementary Tables
Genes (134): USP36, RBM10, TLR8, TRAF3, SOX15, TADA2A, AIPL1, HPGD, LILRB4, VPS54, CPA4, F7, ID2, RHCE, PGK1, ENOSF1, PPP2R1A, MARCO, S100A6, SNX11, TMSB10, PTPRCAP, HSPB6, SOX11, YIF1A, TRIB2, SDS, CLPB, ITGB1BP1, LAX1, MT3, SFRP4, TARS1, RGS11, PRG4, EHMT2, SH3GL1, ZZZ3, UBE2Q1, RGS16, NDFIP1, SIGLEC9, SGCG, LGALS3, ARPP21, KIF17, ICOS, SNX5, SLC25A3, MBTPS1, TNNC2, TREX1, S1PR2, HAMP, SURF2, TPM2, MYH4, MPL, GPR85, TMUB2, SKIC3, PRDM11, SIPA1L3, ACBD3, F13B, ANGPTL4, MLLT11, SLC30A10, B3GNT3, KRT2, SSB, GPR87, DCLRE1C, PTGDR, VWF, KRT6C, MYO16, MS4A5, CD163, CCR2, HRK, CDC50B, NEK2, SPCS1, LOXL1, CEP55, TCF7, DPPA4, UFC1, PTPN4, TEC, KBTBD12, DIO1, FBP2, PLN, NCOR1, KIAA1614, SIK1, SNTB2, PTGER1, TG, ARID5B, AGAP2, TREM2, SIRPG, PODXL, TPD52L2, PLXDC1, THAP10, PFN1, FTO, SUPT6H, RARS1, GIT1, SIGLEC1, NKG7, OCA2, STAP1, UCP3, F2, PCDHGC3, CLEC10A, USP5, ZKSCAN3, SLC12A1, BCL10, IL12RB1, PPP1CB, KIF2C, SH2D1A, GABARAP, ZNF219, RGS19, NSFL1C
